Paper: PMC11573001
Gene lists read by software from the paper's tables and supplementary files (Rummagene). Names were converted to human gene symbols, whatever the organism studied; row order is not kept.

Column: v1.xml-Table_1-Gene_name
Genes (30): MT1A, MTOR, PDK1, STK11, SLC2A5, SLC2A4, INSR, PTEN, MT2A, ACTB, SLC2A9, AKT2, SLC2A2, PPM1D, RPS6KB1, PPM1A, IRS1, GSK3B, SLC2A11, IRS2, PIK3CA, SLC2A1, SLC2A8, PTPA, PPM1G, PHLPP1, AKT1, PPM1B, TSC1, PHLPP2

Column: v1.xml-Table_1-Common_name
Genes (23): ACTB, PTEN, PPM1D, PPM1A, ALG1, MTOR, PHLPP2, PDK1, IRS1, GSK3B, PPM1B, PIK3CA, AKT1, PHLPP1, INSR, IRS2, RPS6KB1, MT2A, AKT2, PPM1G, PTPA, STK11, TSC1
